Paper: PMC3814489
Source: Rummagene, which extracts columns of genes from supplementary tables. Genes are given as human symbols even where the study used another organism, and not in the table's order.

Column: amia_tbi_2013_088.nxml--Prioritized_ADE-Associated_Genes
Caption: tool. We identified two functional gene clusters based on the GO enrichment score (see **Table 2**)  The results of gene functional classification of prioritized drug- and ADE- genes3751KCNE1KCNE2KCNK3KCNQ1ACCN2SCN5AKCNJ6KCNH23350HTR1BHTR2CHTR2AADRA1D
Genes (15): KCNJ6, HTR2A, HTR2C, HTR1B, KCNK3, P2RX2, GRIN2B, KCNH2, GRIA1, CD9, REM1, ADRA1D, CA2, ASIC1, HTR1A

Column: amia_tbi_2013_088.nxml--Unnamed_5
Genes (8): KCND2, SCN5A, KCNE1, SNTA1, KCNH2, KCNE2, MINK1, KCNQ1

Column: amia_tbi_2013_088.nxml--Gene_ID
Genes (12): HTR1B, ADRA1D, HTR2C, KCNK3, KCNH2, KCNQ1, KCNE2, KCNJ6, KCNE1, HTR2A, SCN5A, ASIC1
